Paper: PMC6150482
Gene lists read by software from the paper's tables and supplementary files (Rummagene). Names were converted to human gene symbols, whatever the organism studied; row order is not kept.

Column: pone.0204135.s003.xlsx-Liver_Probes-Unnamed_1
Caption: derived from the upregulation of the sterol regulatory element binding transcription factor 1 (SREBF1; **S2 Table**)  The >2-fold differentially expressed genes in the liver tissue between LWDL and LWDM pigs for 85-day-old fetus, suckling (12-days-old) and fattening (5-months-old).(XLSX)  Click here for additional data file
Genes (807): RANBP17, BCL2L14, TFEC, ELAVL2, DUSP22, MVD, MMAB, FGD3, CHD1L, SPACA3, TCF7L2, MGAT3, PPM1K, LRTM2, MTRR, SLC6A12, ENO2, SAMD12, PAPLN, PDE10A, GLI1, PLBD1, ACSL4, XG, GTSF1, PTX3, ABCC9, VSNL1, MIOX, SLC5A2, BCAS1, UPK1B, PWWP3B, MTERF1, GBP1, CCT6B, CCSER1, URB1, STUM, ALOX5, DAPL1, THAP12, SLC8A2, ZNF554, SYNPR, NRP1, GABRB2, VNN2, PIK3CG, ARHGAP15, ALAS1, CMKLR2, C4BPA, HMGCS1, MKNK1, NME1, HBE1, ACSM2A, ABCC11, CIMIP2B, CFAP95, ASIC3, MFSD2A, FASN, PPM1F, GLTPD2, FRMD1, SLC38A1, NEBL, THEMIS, VIL1, KCNJ16, EGR1, OCIAD2, ST6GALNAC3, RPGRIP1, SLC22A9, MEIG1, ESM1, CA5A, SLC25A25, LHFPL6, KRT23, ENPP4, TACC1, ASGR1, SLC22A3, TSLP, CIITA, ANGPTL4, ADSS2, CD34, SLC22A1, GPC5, CD3G, RGS7, MBOAT2, CCL23, INKA2, MT1F, SYNE1, KCNJ13, LTBP2, LAMB3, CP, SPRY1, VAV3, SECISBP2, TPD52, ITGA2, ESR1, EML6, IGSF23, WDR3, SLC16A6, AGPAT4, MYBL1, CIAO2A, RTCB, HK2, BTNL9, TGM3, RTP3, ERAP1, FAR2, GANC, B3GALT2, COIL, TCAF1, PRSS35, SCPEP1, TFAP4, MISP, GIMAP7, TOR1AIP1, IFI6, MRPL48, ATP6V1B1, DCAF13, AACS, MYOM2, CASP1, PTPRZ1, SCD, COL6A5, REPS2, ITPKB, HMMR, HMGN5, NPR1, RSPH3, MED6, SLC6A20, ZNF335, SIGLEC14, RPL32, MID2, DCPS, GAS1, SLC16A4, ATP6V0A4, TYW3, MUC13, PLEKHB1, PKNOX2, CLEC4G, TOR3A, PKD2, TSHZ2, TIPE1, EGLN3, MISFA, RGS9BP, GSTA3, FOXG1, MAP10, SARM1, PAQR8, SLC47A1, CCL19, CHN2, CDYL2, HLA-DOB, CA2, ADCYAP1, ACADSB, DTX3L, AP2S1, UGT2B17, RDH16, PRDM5, NDUFB9, ADGRF5, KEL, APCS, SRGN, GRM3, CHRM1, TP53I11, CLEC2B, HSPA13, TOR1AIP2, CYP51A1, SLC9C2, POLR3B, H1-4, CACNB4, S1PR3, CRIM1, CYP4F2, NAV2, UBXN10, MRPS24, CHM, PLA2G2D, LRRD1, HMGCS2, FAM13A, SDR16C5, CD36, GLYAT, SLPI, CCK, FDFT1, SLC1A2, TLR7, PUS7, NR0B1, SAFB2, UBAC2, CALM1, MTURN, CAPN8, JCHAIN, STXBP5, NEB, MPO, RTCA, HEBP2, CEP170, CEP104, H2AB3, ATOH8, ERICH5, SMC6, APOL2, PCK1, FKBP14, ADAD1, RAB34, ACOX1, ATG4C, SLC16A2, ZNF7, PPP1R3B, GNAT2, BDH2, MT2A, UGT8, PLP1, CALHM6, RNF144A, IL34, BTC, CEMIP, SANBR, DDX60, XCR1, CENPU, CYP2C18, SESN3, C16orf46, ACBD7, CD244, TMEM125, NUCKS1, ABLIM1, CLCA2, CRP, SIRPB2, CCNB2, TIPE3, CLASP1, JUN, EAF2, CCL26, SERPINA6, STEAP3, CADM2, RO60, RARRES1, ATF3, MCOLN2, MMD, B4GALT4, BMAL2, TPD52L1, TELO2, PPL, TMSB15A, MFN2, RARB, TPMT, NAIF1, CEP162, ELOVL7, KLRF1, FGD6, ADGRB1, CLTRN, RAB3C, SLC36A2, SULT1E1, AP2M1, TMEM37, CD72, SPINK2, MDC1, TGFBR3, DNAAF11, EFHC2, TRIM26, MFAP5, PCDH17, QTRT2, POFUT4, MFHAS1, GSTA1, RGS18, AIF1L, UBD, FMO3, CLMP, CD163, SP140, TNFSF15, C5, IL2RA, PGM1, CELSR1, C10orf88, PPP1R3C, AFMID, RPS26, RAB27A, FUCA2, SDR42E1, JAKMIP3, IGSF10, ATP11C, PPARG, PRIMA1, CASP6, IL6ST, CHRNA9, CFAP53, STAT3, SMARCA5, RGS6, ANXA13, GPR82, AMBN, COPS8, PKHD1, PDYN, CLIC5, MYLK, DHODH, AFP, UFM1, NOA1, AOC3, APOL3, UQCRC2, LYPD6B, TFCP2, LBR, PCOLCE2, TACC2, CLDN14, CHST11, GCNT4, PMS2, HENMT1, SREBF1, RPS6KL1, NUPR1, IRX4, ABTB3, RB1CC1, KBTBD11, SLC25A23, HLA-A, YWHAE, MAN2B2, SPIN2B, MTMR7, ETHE1, CMTM3, FST, ACTG1, INSIG1, EDARADD, CSAD, CD180, SFTPD, HLA-DRB1, PLIN1, STON1-GTF2A1L, MYCBPAP, CWH43, PSEN2, ELF2, GZMH, DNER, HFM1, MMP3, MS4A7, LPL, LUC7L3, DUSP26, DGKB, FABP3, TRIM37, COQ7, PLB1, NANOS1, PHLDB1, TOX, GUCA1A, MRM3, AFF4, AP3S1, COXFA4L3, IGF1, PEBP4, TLR5, SLC13A2, SCN9A, PREPL, KCTD3, BMP8A, MMP7, CFAP97D1, PAMR1, CCL2, FADS2, CA3, ERBB2, HPSE, MED12L, KCNE5, ADAMTS19, KCNA3, MPP4, SNRPN, CD55, FOLH1, TMEM181, PPM1E, NIPAL2, ZNF772, RIMS1, ELOVL6, MND1, GCK, VMO1, MYDGF, LIMA1, CCL8, SYT1, PENK, SORT1, ALG8, ACAT2, GM2A, PANK3, MIX23, TAOK1, NTRK2, DYDC1, SELL, TNFSF10, EOMES, HNRNPA3, APOA4, H4C11, AK7, ZNF280B, PDK1, SUMF2, PUS10, GSTM3, PDK4, MOB3B, GPT, G6PC1, ZNF672, MBNL2, PAK1, PROM1, CITED1, CAV2, LSM3, ONECUT1, BCL2, MAL, SLC9B1, ADAMTSL3, TAP1, SLC47A2, MTMR11, FXYD6, PLPPR5, TMEM44, FAM171B, CCL11, GABRA1, SAMD11, RERG, ESRRG, MPZL1, PPP1R3G, STX11, FAM184A, FSCN2, CD2, TAFA5, JOSD1, ZNF2, SLC25A13, AADAT, TPPP2, IDI1, TMEM176B, AGL, NUTM2A, HLA-B, IQCF3, TMBIM6, TOB1, ARHGEF37, SH2D1A, IL18, NTN1, SSC4D, CAVIN4, PDE4B, KCNT2, MT1E, GPR171, PABIR2, CPQ, GFRA2, UBXN2B, SPACA9, PCSK5, HNRNPA1L2, CPVL, FRK, STARD10, CYP3A4, EPHA3, TCN1, DYNLRB2, KARS1, PRDM6, TMEM65, CLMN, TUT1, CD8A, ITGBL1, SLC44A3, ECI2, DEUP1, ITIH3, PRODH, PDZD4, SOX9, RXYLT1, NRAS, SINHCAF, STXBP3, WDR17, PDE1C, LHFPL1, LAMTOR5, ASZ1, WASF3, PIK3AP1, AK4, A1CF, LTB4R, SOAT1, ANGPTL7, CYB5B, UGT2A2, MRAP, LRRN3, GABPA, FDPS, SYT11, PARP14, COQ4, APAF1, RPL31, SLC43A1, SPATA22, ACP5, SLC15A2, ZBED11, MYO7B, COL8A1, PTTG1, MPDZ, ATF5, MAPT, LIPH, CNTNAP2, IGFBP1, RAMP1, SRCIN1, LRRC17, RIN3, CRELD1, OAT, THY1, ELF1, FAM221A, GSDMA, CLEC18C, MTF1, GUCY1A2, ADORA2B, SLC35B3, UBASH3A, ZCCHC4, OXCT1, SH2D3C, SGSM1, TOM1, SGK1, HAUS6, SLC27A6, ADGRV1, GRIN2B, PDZK1IP1, GYG2, GSTM4, HNRNPA1, ARSD, CD3D, PDCD1LG2, ID2, RNF13, ABCC8, SLC27A2, PSMB9, TMSB15B, IARS1, ISCA1, RPS21, RNF125, CAST, TMTC3, UPF3A, C1S, NID1, AP1S3, ACAP3, ACSM4, CYP2J2, FAM162B, TECTA, IFI27L2, PLCXD1, IGFBP4, PCDHB16, ATP6V0D2, ACMSD, TSPYL1, CDSN, CDH6, TRIM45, CPT1C, PRKAG3, RAB17, BST1, C1QBP, TENM4, SOCS2, STC1, MCCC2, MPST, RSPH4A, DPPA2, PECAM1, PON3, TRIM15, IFITM3, ANK1, DLK1, CCR5, INPP5K, FGF13, PIGG, LDLR, KL, ANKRD26, CLEC7A, CACNA1A, SREBF2, C1GALT1, RAD51AP1, FAM111A, MBD3L3, LRRC23, RADIL, DIO2, GLRX5, TMEM156, CPT2, HRH1, ZNF304, MAMDC2, SLCO3A1, GALP, CKB, CFAP90, CFAP46, CAMP, NADK2, DAPP1, NOTCH3, CYP4F3, SPMAP1, CDKN2A, SLC7A11, RPL36AL, TMEFF1, MYL7, TRA2B, ZNF853, MRPS2, MAP7D2, LGMN, SQLE, RNF182, SULT1C3, FHDC1, SSTR2, UGT2A1, CLEC1A, KIF5B, LY75, ZNF615, FAM20B, UBAP2, IGLL5, DNAJC13, KCNB2, MSMO1, RPL12, RRAGD, FAM111B, ADGRL3, PTGFRN, FAM107B, ADRA1A, CYCS, KLHL5, PIK3R1, NAXE, NCF2, COL9A3, OR10J5, SPACA1, LONRF3, LEAP2, EBP, VPS26C, BBX, ZMYND12, RUFY3, OAZ3, TTLL7, CTH, PLEKHA7, PNPLA3, SNRPA1, SEC23IP, HMGCR, CD300LG, NRN1, TJP2, CFAP69, SFXN3, SNX20, GALNT7, ENPP6, ZMAT3, SETD6, IL2RB, TRPM8, CPED1, LPP, PDXDC1

Column: pone.0204135.s003.xlsx-Liver_Probes-Unnamed_3
Genes (367): IL2RA, PDE4B, ONECUT1, GCK, TCN1, C5, SFTPD, NUCKS1, ECI2, PAQR8, DNAAF11, ACSM4, CLDN14, SREBF1, ABCC8, GLI1, MYOM2, TMBIM6, SLC9C2, ACSM2B, ALG8, FOLH1, ELOVL6, UBD, NME1, CASP1, RSPH4A, GSTA1, PARP14, KLRF1, CLMN, VNN2, MTERF1, SNRPN, DIO2, MFHAS1, SCD, LSM3, FUCA2, MED12, SERPINA6, GPR82, A1CF, MFAP5, PPARG, ANXA13, MAN2B2, TLR7, TMTC3, SYT1, GBP1, PUS10, SOAT1, HNRNPA1, SELL, AP2S1, ACP5, ZNF7, FDPS, PKNOX2, BTC, MSMO1, TPMT, POLR3B, CD34, IL18, AK7, LDLR, PDK4, ALOX5, B4GALT4, RAD51AP1, LEAP2, HFM1, CLEC7A, STXBP5, CHRM1, CWH43, GUCY1A2, RANBP17, SGK1, KCNA3, G6PC1, RIMS1, TRA2B, ADRA1A, PAPLN, MTMR11, ADGRF5, TNFSF15, SMARCA5, THAP12, HEBP2, ARHGEF37, CAV2, CHM, HMGCS2, AGL, CLEC18A, FABP3, HMGCR, ABLIM1, ELF1, FKBP14, RUFY3, PROM1, PCDH17, PTTG1, WDR17, CACNB4, CD72, TACC2, KCTD3, SLC13A2, CCL8, PLB1, PTX3, IGFBP4, GRIN2B, VIL1, POFUT4, PEBP4, RAMP1, GPC5, SESN3, UBASH3A, HK2, CDKN2A, CALHM6, KIF5B, APOA4, ANGPTL7, CD3G, OXCT1, RSPH3, PGM1, RB1CC1, CLEC2B, RXYLT1, RPL36AL, PLBD1, CCL19, MMP7, UBAP2, DEUP1, C1S, BTNL9, EFHC2, ACSL4, PRDM6, TJP2, CYP4F2, PSEN2, KARS1, ATP6V0A4, TCF7L2, MMAB, CCK, PENK, CD8A, TPD52, THY1, GANC, CDSN, CHRNA9, ASGR1, UPK1B, TOB1, AMBN, MPP4, ELAVL2, APCS, CD3D, ARSD, SDR16C5, MIOX, CMKLR2, CD2, PMS2, NPR1, PLEKHB1, PCK1, CLCA2, ENO2, CCL2, RPS26, SSTR2, DDX60, CLEC4G, SLC36A2, COL8A1, MTRR, ITIH3, TYW3, SLC27A2, OAZ3, LRTM2, AP2M1, CCR5, ID2, MAMDC2, SEC23IP, CYCS, PDYN, SFXN3, TRIM37, SLC25A32, INPP5K, PLPPR5, MTMR7, GFRA2, CYP51A1, HPSE, EOMES, KCNJ13, CTH, HBE1, SLC15A2, NAXE, AFP, PPL, CALM1, MKNK1, RERG, CPQ, CCNB2, MYCBPAP, GZMH, PAMR1, SPACA1, TOR3A, CD163, PTGFRN, SLC35B3, RAB17, NADK2, PCOLCE2, CD180, MCOLN2, RGS18, EGR1, OAT, SNRPA1, CHN2, MT1A, PKD2, PIK3CG, PRDM5, ALAS1, TAP1, SOX9, MUC13, CPT1C, PIK3AP1, QTRT2, NRAS, MPZL1, NDUFB9, CA3, SLC6A12, RAB34, RDH16, MRM3, DAPL1, FST, MFSD2A, C10orf88, CP, TLR5, CD36, AFF4, SLC5A2, MDC1, SQLE, PDK1, CKB, SLPI, MID2, SLC25A25, TMEFF1, TRIM26, FDFT1, XCR1, IFITM3, CAST, CRP, INSIG1, EDARADD, SH2D3C, SULT1E1, WDR3, ZNF335, TMEM181, ATP6V0D2, TNFSF10, CCL11, ANGPTL4, ATG4C, MMD, TRIM15, LONRF3, IGF1, EBP, STARD10, AGPAT4, CD55, PLA2G2D, SPATA22, PRKAG3, PTPRZ1, NEB, TM7SF2, DCPS, KEL, CPT2, IL6ST, GSTA2, ZNF792, RTCA, RFC4, VMO1, MS4A7, SLC25A23, SPACA3, SIGLEC5, TGFBR3, PLEKHA7, HMGCS1, STC1, SCPEP1, MMP3, GRM3, ACTB, PECAM1, PDZD4, SLC25A13, CA2, GCNT4, STEAP3, PDZK1IP1, MYO7B, LGMN, NEBL, KL, NCF2, LRRD1, RPL32, CHD1L, STXBP3, GALP, ZNF134, ITGA2, PLP1, CIMIP2B, STAT3, WASF3, PDCD1LG2, CITED1, SAFB2, RAB27A, RRAGD, RADIL, NR0B1, SOCS2, PON3, CLASP1, MPO

Column: pone.0204135.s004.xlsx-Muscle_Probes-Unnamed_1
Caption: in fat, liver, and muscle tissues for LWDL and LWDM pigs are provided in S1–**S3**  The >2-fold differentially expressed genes in the longissimus dorsi muscle tissue between LWDL and LWDM pigs for 85-day-old fetus, suckling (12-day-old) and fattening (5-months-old).(XLSX)  Click here for additional data file
Genes (516): NEK3, BARX2, TET2, TBC1D8, PHACTR3, ACOX1, KLF9, PLAG1, IKZF2, FMO3, CXCL2, S100A14, CLASP1, TRPS1, PGA4, LRRC17, SLC39A9, AKR1C2, NAXE, CFAP206, GOLM1, RPS26, AFP, ZNF622, POLR3B, RPL12, OSBPL10, RNF144A, KIT, PCTP, CHST11, HS3ST2, FKBP14, CLDN10, CYP26A1, LOX, EGFL6, WASHC3, PRSS2, WIPI1, CLTC, ZNF324B, CADM1, MTF1, SPAG9, GRIA1, DNASE1L3, ABLIM1, HCN1, MPZL1, SYNPR, TRIM26, ENPP4, MITD1, STAT3, FAM171B, SMARCA5, NTN4, LYSMD3, EPS15, VMO1, SMIM35, CFAP210, H2BC15, PPFIA4, OAS1, SOAT1, RO60, MSC, CREM, TOM1L1, TINAG, MYBL1, HLA-A, RGS7, PHYH, NTRK2, ATG4C, MCCC1, BCL2, CCT6B, RGS14, RAPGEF4, DNER, OAZ3, BBX, SNRNP35, TEFM, AQP10, SORCS1, SLC35B3, ADORA2B, GULP1, GBX1, CHRNA9, GPCPD1, SEC31A, ADCY6, DCAF7, DCDC1, ZBED2, RAD51AP1, GREM1, COIL, CA8, SERPINB11, CHN1, ZNF615, POMC, HK2, HBQ1, RPL10, ZNF644, PLRG1, PREPL, CCDC170, ANXA8, ENAH, TPST2, PELI1, NUDT7, HLA-DQA1, APH1A, ESRRG, CNTN3, RASGRP3, GREB1, POPDC2, CYP4F3, ZNF713, TCF7L2, ENOX2, DNAH11, GJB2, DCLK1, PRR15, ERGIC1, AP2S1, PRKD3, ZNF232, MALSU1, NUTM2A, URB1, SNRPA1, ADAMTS3, LRP4, RLN2, CTBS, QTRT2, DYNLL2, FRA10AC1, CELF1, ANKRD33B, ZNF7, ART4, NAA16, PADI6, PDE10A, TRAF5, ACAN, LGI1, ERBB4, MYBPC2, CCBE1, NEFL, ANKRD30BL, TP53I11, MAPK4, ATP6V0A4, NAP1L2, WASF3, SLC25A13, MRRF, HAND2, CHGB, TOR3A, PDHA1, BTBD19, HMMR, EZH1, ME1, FAM13A, ELK4, RANBP17, TNFAIP6, BOC, DIS3L2, BAZ2B, NASP, CHST13, GADD45G, ARHGEF37, MBNL2, SNRNP200, UBE2T, CYP3A5, RAVER2, CSAD, MKX, SAMD12, SLC16A4, DMBT1, TOM1, SEMA3C, POSTN, PLEKHB1, PTPMT1, HERC4, RBP5, ENDOD1, AMBN, SEC23IP, TNN, BTBD1, MYDGF, SLF1, ID2, KRT19, DTNA, ZNF853, DTL, NR3C1, GHR, LRP11, DNAJB8, CGREF1, AGTPBP1, LYRM4, MARCHF11, FOXJ1, MAP10, CSMD2, HOXA10, TOR1AIP1, CCL23, MAN2B2, GPC6, FAM180A, DCSTAMP, NRP2, BDH2, CIAO2A, C1orf185, PIAS2, C22orf23, COL6A6, TMEM176B, SLC7A11, RPH3A, ZNF624, PAK5, ATP8B4, RNLS, MGAT5B, PPFIA2, LRGUK, FAM81B, TRO, HLA-DRB1, MDC1, HNRNPA3, ABI3BP, LXN, PPT2, UFSP2, FLT1, ERMAP, FHIT, TSPYL1, LMBRD2, COPA, CHM, BICDL1, MMS19, SLC36A2, LCK, PROCA1, ARAP2, C11orf87, HNRNPA1, THBS1, STEAP1, GABPA, GNAT2, AGO3, ZNRF3, CEP89, ABCC9, METTL23, MGARP, TAOK3, CDH6, ZDHHC22, ZNF335, ELOVL7, PLAGL1, STON1-GTF2A1L, REC114, GPR85, PRRG3, SAMD13, HSD11B1, ATP8B2, TCAIM, CCDC197, TNFRSF11B, PLCXD2, CDC42BPA, TOB1, CRACD, ZFYVE28, WLS, ZBED11, ASB1, ANGPTL4, UCHL1, ZNF554, NAALAD2, DNAJC13, WDR3, GPR61, ANO3, NEK1, SYTL3, TAP2, SERPINB6, AMY2A, HNRNPLL, PANX2, S100A12, USP3, TAFA5, COQ4, DTX3L, CFAP91, CENPU, TGFBI, WDR17, CDS1, FGD6, TJP2, ADGRE1, LARS2, SAYSD1, DDX10, CPNE3, ALG8, NCAM1, DRC3, TNRC6C, PDZD2, PDZRN4, HPGD, HOMER1, HNRNPH1, HNRNPA1L2, PGM1, CHMP4C, EPS8, ATXN1, RAB3B, CLCC1, CEP104, SPSB1, SPACA9, GDAP2, ARHGEF12, AK7, NCOR1, CDC14A, CDKAL1, MASP1, DNAJB13, AIDA, D2HGDH, SLC13A4, GZMH, CYP26B1, SPRY1, TANC2, RPL32, RCBTB2, UBE3C, S100A9, SLC35F1, IL17A, P3H1, NID1, CDK20, PTPRE, AMY2B, PANK3, SLC39A10, H2BC3, PRUNE2, RTCB, IDI1, COPS8, KCNK4, ACAP2, ADIRF, FERMT1, PRRG4, SORBS2, SLC22A15, CLDN11, NRN1, PDE7B, UBXN2B, CFAP97D1, PDE4B, CALCB, LNPEP, SPTBN1, PCDHB16, H2BC21, PFDN5, ZMAT3, TRAK1, LPP, MLPH, CNP, ZNF829, SNAP91, PRDM8, C5orf63, AQP4, UBE2H, AKAP12, NRP1, SINHCAF, LBR, MMRN2, CPED1, ELF2, LYPLAL1, RPS21, TMEM37, G0S2, CTNNBIP1, TRIM25, PFKFB2, NME1, LRRIQ1, YWHAE, TFAP4, KPNA1, BTAF1, ZNF77, RXYLT1, ZNF878, AFF4, SLC38A1, VPS54, MRM3, MICAL2, IPO7, ADSS2, GYG2, SF1, PECAM1, RARS2, NEB, VPS26C, NMNAT3, C2orf69, PAMR1, CHD5, NRAS, FOXD1, PSTPIP2, ST6GALNAC5, BIRC7, ALDH1A2, RCAN1, FCGR1A, NPNT, PCSK5, ERC1, SSBP3, TESK2, CRMP1, SHROOM3, KIDINS220, FABP9, VPS52, ZCCHC4, LEP, ADGRL4, RLN1, NT5DC3, IL18, PDYN, CPQ, GLIS3, DYNLRB2, NOG, MRPS24, ISCA1, DIRAS3, CEPT1, IRF2, POMK, TGFBR3, EGLN3, JAZF1, PARVB, CYCS, ANGPTL5, PRRT2, LIFR, CLTRN, STARD10, COL1A2, ZCCHC18, FH

Column: pone.0204135.s004.xlsx-Muscle_Probes-Unnamed_3
Genes (231): ATG4C, NEK3, CEPT1, GADD45G, TNFRSF11B, PECAM1, ACAN, WDR3, WDR17, SERPINB1, MPZL1, LRRIQ1, STARD10, PANX2, ATP8B2, NEK1, FCGR1A, AGO3, CYCS, STAT3, TCF7L2, VMO1, CLDN11, MMS19, HK2, AFP, LCK, COL1A2, PHACTR3, PLAGL1, ABI3BP, CHM, ADGRE1, KPNA1, OAS1, AQP4, PLEKHB1, RGS14, IL18, MGARP, IKZF2, ID2, RXYLT1, AP2S1, PAK5, MDC1, LRGUK, CALCB, RPL10, ME1, SORCS1, SLC22A15, TESK2, ENOX2, AKAP12, LEP, IPO7, DIS3L2, SORBS2, TNN, LNPEP, PAMR1, ELK4, BOC, SLC35B3, PDHA1, GZMH, BAZ2B, RBP5, TGFBI, PDZRN4, TRIM26, MMRN2, ANGPTL5, PLRG1, EPS15, CPNE3, RAD51AP1, DCSTAMP, NAALAD2, IRF2, WLS, TOM1L1, ZNF280D, CLDN10, UFSP2, HSD11B1, DCDC1, CNTN3, NRAS, IL17A, TRAK1, KIT, MASP1, FERMT1, NME1, QTRT2, ANXA8, RPS26, WASF3, SEC31A, ARHGEF12, SLC25A13, CDS1, MICAL2, PELI1, S100A12, CHGB, POPDC2, APH1A, DMBT1, CLCC1, DTNA, PTPRE, AQP10, RANBP17, PGM1, TOR3A, HNRNPA1, SMARCA5, OSBPL10, KIDINS220, ZNF624, TNFAIP6, HPGD, CYP26A1, HOMER1, ZNF713, H2BC5, POSTN, SYTL3, TANC2, ERC1, TJP2, AGTPBP1, CDKAL1, PDYN, PHYH, NOG, ARHGEF37, CDC42BPA, SNRNP200, MRM3, HNRNPH1, MICAL3, SEC23IP, S100A14, UCHL1, EZH1, TGFBR3, NUDT7, PPFIA2, TPST2, FH, ALG8, P3H1, ENDOD1, CLASP1, ZNF335, FKBP14, SLC35F1, TAP2, EGFL6, POMC, ABLIM1, NEFL, AFF4, CHRNA9, FLT1, RCAN1, DTL, S100A9, BICDL1, CDK20, STEAP1, AK7, SOAT1, SHROOM3, ADAMTS3, OAZ3, CEP89, SLC13A4, NASP, CLTC, WIPI1, SF1, MLPH, CNP, CPQ, LRP11, HNRNPLL, ANGPTL4, BTBD1, VPS52, MAN2B2, NR3C1, GPCPD1, NTRK2, PPT2, DIRAS3, VPS54, POLR3B, PDE4B, TOB1, ZNF829, AMBN, TRAF5, COPA, SNAP91, LIFR, ADGRL4, ZNF7, PRKD3, TBC1D8, NAXE, MCCC1, ATP6V0A4, TM7SF2, MYBPC2, PTPMT1, PDZD2, ART4, THBS1, SLC36A2, CHMP4C, DNAJB13, FRA10AC1, AKR1C8, RPL32, RCBTB2, SNRPA1

Column: pone.0204135.s002.xlsx-FAT_Probes-Unnamed_1
Caption: in fat, liver, and muscle tissues for LWDL and LWDM pigs are provided in **S1**  The >2-fold differentially expressed genes in the subcutaneous adipose tissue between LWDL and LWDM pigs suckling (12-days-old) and fattening (5-months-old).(XLSX)  Click here for additional data file
Genes (518): FAM81A, MCOLN3, SMPDL3A, SPRR1B, CHRM5, CYP3A4, ELF1, NT5E, H2BC21, NACAD, PLAGL1, SLC16A7, KRT15, LSAMP, CDH19, MSH2, GON7, LRRIQ1, MBNL3, AKR1C2, TRAK1, SLC37A4, MESP2, PHF7, HIRA, VEPH1, DCLK1, METTL5, MME, TMOD3, AMDHD1, TMEM98, WDR3, KRT23, LGALS8, PLPPR5, HHLA2, INPP4A, TM2D2, HNRNPA3, ADH1C, ADAMTS2, ASTN2, LSM3, STEAP4, ZNF672, CCL26, SYNE1, CA2, ANKRD22, UBR3, THBS2, PRR5, ZNF335, EML1, PLCXD1, ABLIM1, ELOVL5, CTBS, ZNF608, NAMPT, HOXA10, SMARCA5, ITGB1BP1, SLC35B3, ANAPC4, STMN2, ADAMTS20, MYL1, GAPDHS, EBP, GABPA, MEGF10, SUV39H2, FERMT1, PITPNC1, CEP15, WDR17, PIM3, ATP1B1, AGT, NRXN1, EDARADD, SQOR, ANKFY1, TMEM37, RIN3, HPDL, CCNB2, STON1-GTF2A1L, LRATD1, PARP14, POMK, MTMR7, PAWR, PYGM, CPM, MBNL2, TMEM65, P3H1, MAGEF1, ZNF12, CCT6B, MYO5B, NGFR, TERB1, C12orf75, XIRP2, AGL, NRAS, IKBIP, HMMR, CHDH, LGMN, AKAP19, BTC, GSTM3, RPL10, CHM, TXNIP, MCCC2, TRIM37, VWA8, FXYD2, SMC6, VMA22, HNRNPLL, PDHB, SEC23IP, PREPL, CEPT1, RDH16, AP1M2, DCXR, RAD1, RPS6KL1, IL18, ARMCX2, NEBL, KPNA2, ZCCHC8, HAGHL, HSPA13, DNAJC13, PGAM2, SLC2A14, H2AC6, PHYHD1, OAZ3, LCN2, HELZ, AP2M1, URB1, TNNT3, POMP, RNPS1, GINS1, OSTN, RHOT1, HNRNPA1, NDUFB9, B3GNT4, NRP1, CDC7, CALD1, CNTN1, CEP104, FAM161B, SLC16A6, MYH7, FAM234B, MRPS12, APAF1, IGFBP4, NKD2, DRAM2, VPS26C, MYOZ1, UFSP2, ALG9, AKR1C8, KATNAL1, NRG2, PGC, ERBB4, SCRN1, ZNF77, LRRC39, ALDH3B1, WFS1, EEF1A2, FGD3, MPHOSPH8, CMTM3, MYH4, FHDC1, MORN3, FCGR1A, SRD5A1, DSN1, GNAI3, KCTD8, KCND2, TUBA1B, AQP5, HLA-A, TMEM60, GRPEL2, CYP26B1, PNPLA3, RYR3, DYDC1, VTCN1, FGF2, FKBP14, SNAPC4, PDE4B, ACTG1, KCNC2, ATP8B2, ZNF219, MYBPH, SRXN1, DUSP4, NFE2L3, TMEM170B, TMSB15B, FXYD6-FXYD2, FAT1, RBBP5, LPCAT4, KLF9, TTN, HSPA8, PKN3, DNAJC24, DPP6, TOR1AIP1, LMTK1, NABP1, GK5, MCM8, RBP2, PDSS1, ASB1, TXLNB, IDI1, ATG4C, TECPR2, IL6ST, SLC36A2, ALG14, MVD, NAA16, CPE, REPS2, RIMS1, SBNO1, PDE10A, SPACA9, ADAMDEC1, TOB1, HFM1, CD55, SRFBP1, DYNLL2, SRPK3, MTURN, ARL5A, TCP11, TUT1, CLMB, PPARA, CHODL, SGK2, RTCA, GBP6, TCN1, ST3GAL3, NID1, LRP1B, RBP4, KRT19, DKK2, METAP2, RARRES1, TNNI2, U2SURP, MAML3, FAM13A, ARPP21, SLC1A2, CSAD, HMGCR, DCSTAMP, KCTD11, PARM1, SLC22A16, SYCP2, STMN4, ZMAT3, GJB3, MYL2, COPS8, SULF2, BIVM-ERCC5, PIGK, CMTM2, ZFYVE26, SAMD12, C1orf141, SLN, MIMS2, ASPRV1, KIF21A, MAPK6, PHYH, NUDT7, SLC38A1, NAP1L5, MYL11, PTPRE, RGS3, RPS21, FZD9, TMEM25, CYB5R2, LDLR, LPAR2, MRPS24, PIP5K1B, SHROOM3, CLASP1, SETD7, FABP7, LPP, SINHCAF, LMBRD2, GPAM, PCDHB16, C1D, TMEFF2, LTBP2, FAM241B, DDAH1, TCEAL3, CENPU, SPIRE2, ACTA2, TLN2, RPL12, ANK1, RHOQ, NHLRC1, AMACR, IL2RB, CRY2, ABHD4, STEAP1, ENAH, MYLK, RAB7B, BEX4, GIMAP7, MYOZ3, CHD5, ACTA1, LMO1, RPS15A, CCL23, NLGN3, C6orf132, ACTN4, MMAB, TRO, WDFY2, PPM1F, OTOG, PER2, TMOD2, NSG1, TRMT10B, LIPG, GLCE, DLG2, INSIG1, GIMAP1-GIMAP5, MAN2B2, NDUFC2-KCTD14, SPACA1, DDIT3, POLR3B, RPL37A, DZANK1, APH1A, ACLY, CA12, TRUB1, CXCL13, ELF2, BEX2, ABCA4, DEUP1, NAXE, GULP1, SEMA3C, MR1, PEG10, EMSY, CYSTM1, PFDN4, SPMAP1, MDC1, CASQ1, ADSS2, MGARP, PECAM1, SORCS1, MYO18B, CYCS, AGBL3, FGF13, SLC16A4, ABTB2, VAMP4, DDX60, SNRPA1, MPZL1, ROBO2, HOXA9, ZNF324B, CCN1, TTPA, PCDH11X, CEP126, CDH1, BCL2L11, HDC, MTRR, TGFBI, ADRA2A, PTGES, GBP1, PLAG1, PHGDH, PLA1A, GSTK1, HNRNPA1L2, GBP2, PITX1, CMPK1, GPX3, ECHDC1, MYH8, PDGFRA, RIMKLA, DIS3L2, SEC31A, ADAMTS19, CDKAL1, MAGOHB, CCN2, TNFRSF19, H4C11, VSTM4, CCNE1, CFAP161, HABP4, CFAP210, SCARB2, SVOPL, ADAMTS1, RHOV, CIITA, PON3, C14orf39, PIH1D2, FABP5, RPL32, HMCN1, SECISBP2L, UBE2QL1, ZAR1L, EEF2K, EEIG2, PDK4, GPC6, KIT, SORBS2, AGRN, ATF5, FMO3, COQ7, TRPV4, SLPI, MAP6D1, RNF144A, RALA, ESYT3, SPSB1, CYP4F3, HLA-DRB1, CNOT8, EZH1, LYRM7, LYZ, NUP88, STK26, CBR3, DTWD2, HSDL2, OLR1, C11orf87, MAF, PPP6R3, ADRA1A, CD164, RPL15

Column: pone.0204135.s002.xlsx-FAT_Probes-Unnamed_3
Genes (251): CD164, SORBS2, RBP2, ALG9, LCN2, CYCS, NHLRC1, PON3, ZNF608, FERMT1, DIS3L2, STEAP4, CALD1, LPAR2, LSAMP, LRP1B, FCGR1A, TMOD3, TMEFF2, DCSTAMP, NLGN3, ZFYVE26, MBNL3, HSDL2, TNNI2, MYL11, GPX3, ZCCHC8, PDE4B, GLCE, TRIM37, MGARP, AP2M1, SMARCA5, C4A, CCNB2, LYZ, CCN1, HELZ, SPACA1, KIF21A, CDH1, SCARB2, ABLIM1, SULF2, CEPT1, MYL1, NRXN1, ACLY, MME, ABTB2, STK26, EZH1, TUBA1B, BCL2L11, OSTN, ADAMDEC1, PLA1A, MMAB, TCN1, HEATR1, VAMP4, AMACR, TNNT3, SLC35B3, LDLR, HFM1, IL18, HDC, PPP6R3, INPP4A, ADRA1A, MTMR7, AKR1C4, PYGM, GBP2, CASQ1, LSM3, SMPDL3A, RPL10, PKN3, DDX60, LRRC39, MSH2, INSIG1, ST3GAL3, CRY2, AMDHD1, SRFBP1, HSPA8, ADAMTS1, SLC2A3, CA2, RBBP5, PDK4, SLC16A7, HNRNPA1, CEBPZ, UBR3, PPARA, SRPK3, ACTB, HABP4, CHDH, STEAP1, METAP2, ABHD4, SQOR, LIPG, CHM, AKR1C8, MYO5B, MTRR, MAN2B2, MDC1, POLR3B, P3H1, DRAM2, PEG10, FAT1, CLASP1, EEF2K, GBP1, APH1A, HNRNPLL, MYOZ1, PRR5, OLR1, PER2, ARPP21, IKBIP, LPCAT4, PIGK, DDAH1, RHOV, AGBL3, PITPNC1, CBR3, RBP4, PFDN4, NEBL, FABP7, TOB1, LMO1, ATG4C, TM2D2, TXNIP, OTOG, CDKAL1, UFSP2, SVOPL, DDIT3, MORN3, SETD7, ATP8B2, TRMT10B, MPHOSPH8, MYBPH, WDR3, RGS3, PDSS1, ANKRD22, EBP, SHROOM3, NUDT7, ATP1B1, U2SURP, ANAPC4, ADAMTS20, ROBO2, MPZL1, SEC31A, FKBP14, TCP11, OAZ3, KPNA2, PITX1, CCN2, DEUP1, RHOT1, ZNF335, TMOD2, STMN2, IL6ST, SLC36A2, PDHB, SLC37A4, PLPPR5, WDFY2, ACTA1, EDARADD, GRPEL2, LRRIQ1, PGAM2, IGFBP4, MCM8, MYH4, RTCA, NRAS, FABP5, PARM1, SYCP2, ANKFY1, VEPH1, MAPK6, PARP14, PECAM1, RPL32, SNRPA1, CD55, TGFBI, KCND2, GNAI3, PHF7, TRAK1, NABP1, ELF1, PHYHD1, PTGES, CPE, FXYD2, MEGF10, ARMCX2, MYH7, SECISBP2L, RIMS1, SLN, WDR17, DSN1, AQP5, AGL, BEX1, NAMPT, PLAGL1, PHGDH, CCNE1, ESYT3, ACTA2, RDH16, SEC23IP, KIT, SORCS1, BIVM, NDUFB9, TRPV4, LGMN, ADH1C, HMGCR, NAXE, PTPRE, PHYH
